Paper: PMC7869931
Gene lists read by software from the paper's tables and supplementary files (Rummagene). Names were converted to human gene symbols, whatever the organism studied; row order is not kept.

Column: CJP2-7-99-s001.docx-0-Biomarker_4
Caption: text review, describing 708 unique prognostic IHC biomarkers in PDAC (see supplementary material, Table **S1**)  Search terms Figure S1. Funnel plot of included studies Table S1. List and frequency of prognostic biomarkers investigated in included studies Table S2. Characteristics of included studies Table S3. REMARK score Table S4. Newcastle–Ottawa score  Click here for additional data file
Genes (18): ATG5, FGF2, PPARG, SH3GLB1, AXL, AGR2, BNIP3, ATM, AKT2, SLC1A5, KRAS, CXCL12, PEBP1, PKM, MMP7, CD80, PCNA, ARG2

Column: CJP2-7-99-s001.docx-1-Biomarker
Genes (19): BAG1, BTG1, BHLHE40, BRCA2, ASS1, APEX1, CD86, NAIP, ARHGEF4, BRCA1, ARID1A, BMI1, PDCD1LG2, BMPR1A, AR, TP53BP2, ABCG2, B2M, SMARCA2

Column: CJP2-7-99-s001.docx-1-Biomarker_1
Genes (16): MRC1, MCAM, CCDC88A, SDC1, CCR7, MME, CCDC34, CAP1, CD163, CCNG2, PVR, CD36, CD40LG, CBLB, CD151, CBX7

Column: CJP2-7-99-s001.docx-1-Biomarker_2
Genes (20): KRT19, CDKN2A, CLIC4, CHD7, CNKSR1, CFLAR, CDK9, NCAM1, CEACAM1, CES2, B3GAT1, CDK4, CEACAM5, CDC20, CD55, CIP2A, CDC42, CLIC1, CD5, CHST15

Column: CJP2-7-99-s001.docx-1-Biomarker_6
Genes (20): IGFBP3, IER3, HMGB1, HSF1, ICAM1, IL18, HMGB2, MMP12, IL13, IL2, LLGL1, HOXA13, IGFBP7, HMGA2, IHH, HSPA2, IL11, TNFRSF14, HYAL1, IL17A

Column: CJP2-7-99-s001.docx-2-Biomarker
Genes (16): MRE11, MSI2, MUC20, MTSS1, NQO1, ILF2, MTDH, NFE2L3, NGF, NNMT, MTHFD2, MUC17, NDRG2, MYBL2, MUC13, DCDC2

Column: CJP2-7-99-s001.docx-2-Biomarker_1
Genes (16): EGLN1, PSPN, TNFRSF4, LIMS1, PIM1, SERPINF1, F2RL3, PDGFRB, PITX1, EGLN3, UCHL1, EGLN2, NUMB, WASL, PDPN, PAK4

Column: CJP2-7-99-s001.docx-2-Biomarker_2
Genes (18): PSME3, PRELP, PML, RAD50, PRR11, PPM1A, RAB27A, PLK1, RAB27B, FOLH1, PTN, PNMA8A, RB1, NR1I2, PSCA, PLAC1, RAB5A, PLXNA1

Column: CJP2-7-99-s001.docx-2-Biomarker_3
Genes (16): SFRP5, ARHGDIB, RET, RBM3, SCGB1D2, RASSF6, RGS16, S100A11, RGS6, MST1R, SHMT2, SEMA3A, KITLG, PTPN11, RECK, SAV1

Column: CJP2-7-99-s001.docx-2-Biomarker_5
Genes (21): USP9X, TM4SF1, TLE1, HAVCR2, TNFRSF10B, UGP2, TSPAN1, HTATIP2, VASH2, TACSTD2, UNC5C, TNIK, VCP, TRIM29, CCN4, WIF1, TRIM31, USP22, TRAF6, TLR4, TSLP

Column: CJP2-7-99-s001.docx-2-Biomarker_6
Genes (8): AFAP1L2, WT1, ZNF185, YY1, WTAP, XAF1, XIAP, CHI3L1
